Paper: PMC3766266 (part 61 of 105)
Gene lists read by software from the paper's tables and supplementary files (Rummagene). Names were converted to human gene symbols, whatever the organism studied; row order is not kept.

Column: 1476-4598-12-70-S6.xlsx-c2_all_v3_1_symbols_7ARACNE_FAe-Unnamed_149
Genes (708): AASS, ABCD3, ABCG4, ACAD9, ACLY, ACRV1, ACSL3, ACTB, ACYP1, ADCY1, ADGRA2, ADGRE2, ADH5, ADORA2B, ADPRM, ADRB3, AFF3, AGPAT3, AGR2, AGT, AIP, AKAP12, ALG6, ALOX5AP, AMDHD2, AMPD2, ANKRD10, ANKRD17, ANKRD27, ANLN, ANXA2, APAF1, ARF6, ARHGAP11A, ARHGAP15, ARHGAP17, ARHGAP29, ARHGEF10, ARPC1A, ARSD, ARSJ, ARTN, ASAH1, ASB1, ASB13, ATF2, ATF5, ATG16L1, ATIC, ATP13A2, ATP1B3, ATP2B1, ATP6V1A, ATP6V1B2, ATP8A1, ATP8B2, ATXN7L3B, B3GNT2, B3GNT4, B9D1, BACE2, BAG6, BANK1, BCAP31, BCAR1, BCKDHA, BCL6, BCL7C, BCLAF1, BEX1, BLNK, BMAL1, BMP3, BNC2, BRF1, BRI3BP, C2orf42, C5orf24, C8orf34, CACNA2D2, CACNG5, CAMK1D, CAMK2N1, CASQ1, CAST, CBFB, CBX5, CCDC88A, CCL23, CCL3, CCL5, CCM2, CCNB2, CCPG1, CCT5, CD248, CD44, CD47, CD83, CD84, CDA, CDC25B, CDC42EP1, CDC45, CDC50B, CDH1, CDH10, CDH2, CDK2, CDKN1A, CDS1, CEACAM1, CELSR3, CENPA, CENPF, CENPT, CEP170B, CERT1, CES3, CFDP1, CGNL1, CHCHD7, CHD4, CHKB, CHMP3, CHRM1, CHST8, CIITA, CIZ1, CKAP4, CKS2, CLDN2, CLOCK, CLU, CLVS1, COL12A1, COL18A1, COL4A4, COPS7A, CORO1A, CORO2B, COX7C, CPT1A, CPTP, CR1, CRACDL, CREBBP, CRIP1, CRYBB2, CSH2, CSNK1E, CSNK2A2, CTBP1, CTBP2, CTDSPL2, CTSB, CXCL5, CYP2C19, CYP2R1, CYP4A22, CYSLTR1, CYTH1, DCK, DCSTAMP, DDIT4, DDX39A, DDX3Y, DEF6, DEFA5, DEPDC1, DEPP1, DGCR8, DGKG, DHCR24, DHRS2, DIDO1, DLGAP3, DMWD, DNAI7, DNAJC17, DNAJC4, DNER, DOK7, DSCAML1, DST, DUSP18, DUSP19, DUSP5, DUSP9, DYNC2I1, DYRK1A, E2F3, E2F5, EAF2, EBPL, EGR1, EIF2B2, EIF4G3, ELK3, ELL, EMG1, ENAH, ENO2, ENTPD3, EPHB6, EPHX1, EPS8, ERMP1, ESPL1, ETNK1, ETV4, EVI5, EXOC8, EYA4, FAAP100, FABP9, FAM107A, FAM111A, FAM120C, FAM91A1, FANCA, FAT1, FBLN2, FBXW9, FFAR2, FHAD1, FKBP5, FLRT2, FMR1, FOSB, FPGS, FRAT2, FZD2, GAA, GABPB1, GABRE, GARRE1, GATM, GFOD2, GGH, GH1, GJB5, GLI3, GLRX, GNA11, GNA13, GNAI1, GOLGA2, GORASP1, GPR180, GRAMD1B, GRB2, GRIN2A, GRK3, GRPEL1, GSDMC, GSR, GSTO1, GSTZ1, GTF2I, GUCY1B1, H1-2, H2AC6, H4C12, H4C15, H4C3, HADH, HBP1, HDAC1, HDAC3, HDAC9, HDGF, HECTD2, HELT, HGH1, HIP1, HIVEP3, HMBS, HMGB3, HMGCL, HMGCR, HMOX1, HNF1B, HOOK1, HOXD3, HPF1, HSF2, HSP90B1, HSPA4, HSPH1, HTR4, ICAM2, IER2, IFI27, IFI30, IFI44, IFNGR1, IGF2, IGFBP2, IGFBP5, IGFBP6, IL11, IL18, IL18R1, IL20RA, IL36G, IL6ST, INO80D, IPO5, IRF4, IRF7, IRX3, ITGA1, ITPRID2, JAKMIP1, KAT2A, KCNJ11, KCNJ3, KCNJ8, KCNQ3, KCNU1, KCTD10, KDM4B, KDM5A, KIF14, KIF5C, KISS1, KLF2, KLHL20, KLHL21, KNG1, KNTC1, KPNB1, KRT80, LAMP2, LAMP3, LAP3, LEFTY2, LGALSL, LILRA2, LIMCH1, LIMS1, LRPPRC, LRRC15, LRRC4C, LRRFIP1, LY9, MACROH2A1, MAFB, MAFF, MALT1, MAN1A1, MAP2K3, MAPKAPK3, MATN2, MBP, MCM3, MCM4, MCM6, MEGF11, MEN1, MEP1B, MFSD11, MGAT4A, MIOX, MIS18A, MKI67, MLF1, MMP9, MNAT1, MPPED2, MRGPRF, MT1F, MTF2, MUC3B, MX2, MYB, MYCL, MYL4, MYLIP, MYLK, MYO10, MYO5C, MYOM3, MYSM1, NAPSA, NAXD, NDRG4, NDUFA6, NDUFS1, NDUFS3, NEDD4L, NEFL, NES, NEU1, NEUROG1, NFE2L1, NFIC, NFKB2, NFKBIZ, NHERF1, NOAZFP, NPBWR2, NR3C1, NR4A3, NTN1, NUAK2, NUCB2, NUMA1, NUPR1, NUSAP1, NUTF2, OAZ2, OFD1, OGFR, OGT, OPN1SW, OPTN, OR6C65, OR7C2, OR8D1, OSMR, P2RX4, PAK6, PAMR1, PAPPA2, PARK7, PARP9, PAWR, PAX6, PBX1, PBXIP1, PCK1, PCM1, PCOLCE2, PDCD5, PDE10A, PDGFB, PDHA1, PDZRN3, PECR, PENK, PGM1, PGRMC2, PITX1, PKD2, PKM, PKMYT1, PKP4, PLA2G4D, PLAAT4, PLAC1, PLD1, PLEK, PLEKHA2, PLPP3, PLS1, PLS3, PLXDC1, PMF1, PMP22, PNPLA7, PODXL, POGLUT1, POLA2, PON1, PPA1, PPL, PPME1, PPP1R15A, PPP2R1A, PRELP, PRG2, PRIM1, PRKAG2, PRKCI, PRKCQ, PRKD2, PRKDC, PRMT2, PRMT8, PRPS1, PRR11, PRRX2, PSAP, PSD, PSD3, PSMA6, PSMC1, PSMC6, PSMD11, PTAFR, PTEN, PTGFR, PTGIS, PTPRB, PTPRK, PTPRM, PUM3, PVALB, PVRIG, PWP1, QKI, RAB11FIP1, RAB3GAP1, RAC2, RAD51AP1, RANBP2, RBBP4, RECQL, RECQL4, REEP1, REST, RFC3, RFX7, RGS14, RIDA, RIGI, RIPOR1, RNASE8, RNASEH2C, RNF6, RNGTT, RORC, RPL10A, RPL23A, RPL31, RPL37, RPL38, RPP40, RPS9, RRBP1, RRP1B, RRP7A, RSAD1, RTL8C, RTN1, RTN2, RUNX2, RYR3, S100A13, SASH3, SAT1, SC5D, SCML1, SCN3A, SDC1, SELP, SEMA3B, SEMA5A, SERPINB2, SERPINE1, SFMBT2, SGPP1, SKP2, SLC11A2, SLC12A8, SLC16A4, SLC18A2, SLC1A1, SLC1A2, SLC25A16, SLC25A29, SLC26A9, SLC27A3, SLC28A3, SLC2A6, SLC33A2, SLC35B3, SLC35D2, SLC35E3, SLC37A1, SLC37A4, SLC38A2, SLC45A4, SLC5A2, SLC6A13, SLC9A2, SLC9A9, SLCO4A1, SLPI, SMAD1, SMAD2, SMIM14, SNAP23, SNAP25, SOD1, SOD2, SOS1, SOX12, SOX4, SOX5, SP100, SP110, SPARC, SPATA13, SPATA2, SPP1, SPRED2, SPRR3, SPRY3, SPTLC2, SPX, SQSTM1, SREK1IP1, SRPRA, SRSF11, SRXN1, ST3GAL1, STAB2, STAM, STAR, STAT3, STK24, STK3, STMN1, STON1, STXBP1, STXBP6, SULF1, SULT2B1, SUPT4H1, SYDE1, SYNGR4, TAC1, TAP1, TBC1D2B, TCEAL9, TCIM, TDRD3, TELO2, TENT4A, TENT5A, TFCP2L1, TGFB2, TGFBR2, TGIF1, THUMPD1, TIMM17A, TLE1, TLR6, TM7SF3, TMBIM1, TMED5, TMEM107, TMEM108, TMEM109, TMEM167A, TMEM208, TMEM255A, TMEM45A, TMX4, TNFRSF10B, TNRC6B, TOMM20, TOMM70, TP53INP1, TP63, TPM4, TRAF3IP3, TRAK2, TRIB3, TRIM29, TRIM7, TRIP12, TSFM, TSHB, TTLL4, TUBA4A, U2SURP, UBA52, UBC, UBE2C, UBE2J1, UBR4, URI1, USB1, USH1C, UTP3, VAPA, VASH1, VAV3, VEGFA, VEGFC, VGLL3, VLDLR, VNN1, VPS29, VTA1, WASHC3, WDR1, WDR19, WNT5A, WWTR1, XRCC4, YOD1, ZBED11, ZBTB38, ZFP36, ZFP62, ZMYM6, ZNF226, ZNF32, ZNF587, ZNF593, ZNF652, ZNF700, ZNF91

Column: 1476-4598-12-70-S6.xlsx-c2_all_v3_1_symbols_7ARACNE_FAe-Unnamed_150
Genes (701): AASDHPPT, ABCE1, ABHD17C, ACADS, ACER2, ACSS1, ACVR2B, ACYP1, ADAM19, ADARB2, ADGRG1, ADH4, ADM, ADRA1B, ADRB3, AFAP1L2, AGPAT5, AGXT, AHCTF1, AHCY, AKAP19, AKR1B10, ALAS1, ALB, ALCAM, ALDH1A1, ALDH5A1, ALG3, ANGPT1, ANGPTL2, ANPEP, AP3B1, AP3S2, AP4S1, API5, APLP1, APOBEC3B, ARHGAP28, ARHGEF18, ARID3A, ARID5B, ARIH1, ARL4C, ARLN, ARTN, ATG7, ATL1, ATP10B, ATP11C, ATP9A, ATPAF2, B9D2, BAK1, BARX1, BDKRB1, BHLHE40, BIRC6, BLK, BMP2, BPIFA1, BPIFA3, C19orf12, C21orf58, C3orf52, C4orf46, CA12, CACNA1C, CALHM6, CALU, CAMK2G, CAPRIN1, CARD10, CASK, CBR3, CCDC62, CCL4L1, CCNB1, CCNB1IP1, CCNC, CCND3, CCNG2, CCNH, CD34, CD44, CD53, CD7, CD86, CD8B, CDC27, CDC42EP4, CDCA7, CDCA8, CDK1, CDK2AP2, CDV3, CENPH, CENPW, CEP350, CERCAM, CERK, CERT1, CFAP221, CFD, CFHR1, CGAS, CHD1L, CHEK1, CHMP4C, CHRM2, CITED2, CIZ1, CKAP2, CLDN7, CLEC2B, CLTC, CNOT9, COG3, COL1A1, COL4A5, COL4A6, COL7A1, COQ8B, COX11, COX20, CPT1A, CPT2, CRCP, CREB1, CREBRF, CSE1L, CTNS, CTRC, CTSH, CUEDC2, CUX2, CXADR, CXCR4, CYB5R2, CYBA, CYCS, CYP4X1, CYSTM1, CYTH4, CYTIP, CYTL1, DBT, DCK, DCN, DCTD, DCUN1D3, DCUN1D5, DEFA6, DEFB1, DGKH, DHCR24, DHX40, DIO3, DLGAP5, DLK1, DNAJB4, DNAJB6, DNAJC15, DRC9, DTL, DUSP5, DZIP3, E2F7, EAF1, EBF2, ECE2, ECI1, ECPAS, EDRF1, EFCAB7, EGR3, EHF, EIF2AK3, EIF2B3, EIF2S3, EIF5, ELAVL4, ELOA, ELOVL2, ELOVL6, EMP3, ENDOD1, EPB41L2, EPHA1, EPOR, ERO1A, EVA1A, F2RL3, FAM110B, FAM209B, FAM53C, FBH1, FBXW7, FEN1, FGF1, FGF2, FGFR4, FH, FHL1, FHOD3, FIGNL1, FNBP4, FOXD3, FOXO3, FSTL3, FXYD6, FYN, G0S2, GADD45A, GALNT1, GAS7, GBA1, GFUS, GGNBP2, GGTA1, GH2, GIMAP4, GK, GLB1L2, GLCCI1, GLRX, GMNN, GMPR, GNB5, GON4L, GPD2, GPX7, GRB7, GRK2, GRM1, GRTP1, GTPBP2, GUK1, GULP1, H3-3A, H4C9, HAPLN1, HAT1, HAVCR2, HIPK2, HLA-B, HLA-DQA2, HOXA6, HOXA9, HOXC12, HSPA8, HSPA9, IFI35, IFRD1, IGBP1, IGFBP5, IGFBP6, IL11RA, IL12A, IL13RA2, IL18, IL1B, IL1R1, IL27RA, IL5, IL5RA, IL6R, INPP5K, IPO7, IRAG2, IRGM, IRX2, ISCA1, ISG20, ITGAL, ITM2B, JAG1, JAG2, JAM2, JARID2, KATNA1, KATNAL2, KATNBL1, KCNJ12, KCTD12, KDM3A, KIF21B, KIFAP3, KIFC1, KLF10, KLF5, KLF9, KLHL20, KLHL5, KMO, KMT5A, KNG1, KPNA2, KRAS, KRT16, KRT18, KRT8, KRTAP20-2, LAMC1, LASP1, LCA5, LCN2, LCP1, LDHA, LDLRAP1, LGALS1, LGALS7B, LIMK1, LIMS2, LNX2, LPGAT1, LPIN1, LRP1, LRPAP1, LSM10, LTA4H, LTBP1, LTBP2, LUM, MACROH2A1, MAD2L2, MAFB, MANEA, MAP1LC3B, MAP3K11, MAP4K4, MAPK3, MAPK6, MAPK8IP2, MAPRE2, MARCKS, MATN2, MBNL3, MCL1, MCM10, MCM2, MCM5, MED31, MEIS1, MEST, METTL8, MFN1, MGAT4B, MIIP, MMP3, MOGS, MORF4L1, MPHOSPH6, MRPL15, MRPL49, MRPL58, MRPS2, MRPS23, MRPS26, MS4A4A, MSRB2, MSX2, MT1E, MT1X, MTHFD2, MTX1, MYCN, MYD88, MYL7, N4BP2L2, NABP1, NAIP, NAMPT, NBEAL1, NDN, NDUFAF4, NDUFV2, NDUFV3, NEDD4, NEFM, NELL1, NINL, NMNAT2, NOP16, NOP56, NOP58, NOSTRIN, NOTCH4, NOX1, NQO1, NR1D2, NRG1, NRP2, NSD2, NTRK3, NTSR1, NUDT5, NUF2, NUP214, NUP35, NUPR1, OASL, OGFRL1, OGG1, OLFML3, OPTN, OR51E2, OR6C68, OR6P1, OR8D2, ORMDL1, OSBPL2, OTX2, OXCT1, OXTR, P3H4, P4HA2, PAFAH1B3, PAGE1, PAK1, PARP8, PASD1, PAX2, PBX1, PCNA, PDCD4, PDGFRB, PDLIM1, PEX11B, PEX11G, PHLDA2, PI4KB, PIK3R1, PIN4, PINX1, PITPNM2, PITX1, PITX2, PKLR, PKP2, PLA2G4A, PLEK, PLSCR1, PNRC1, PODN, POLE3, POLR1D, POLR1E, POLR1F, POMP, POTEM, PPFIBP1, PPIG, PPM1N, PPP1R15A, PPP1R2, PPP2R1B, PPP2R2C, PPP2R5E, PPT2, PRICKLE1, PRIM2, PRKAB1, PRKACA, PRKDC, PROKR2, PROM2, PROS1, PRR9, PRSS23, PRTG, PSCA, PSG7, PSMA6, PSMB4, PSMD12, PSMD2, PSMD5, PTCH1, PTF1A, PTGER1, PTP4A3, PTPN13, PTPN22, PTPRG, PYGO2, QPRT, RAB11FIP1, RAB11FIP2, RAB22A, RAB23, RAB33A, RAB3B, RAB5IF, RAC1, RACK1, RAG2, RANGAP1, RARB, RASGRP2, RBM23, RBM25, RBP4, RBPMS, RCC1, RCL1, RCOR1, RDH11, RDH16, REV1, REV3L, RFC5, RFX5, RGMA, RGS20, RIMS2, RIOK3, RNF19B, RPA1, RPL18, RPL18A, RPL24, RPL3, RPL39L, RPS16, RPS27A, RSF1, RSRC1, RUBCN, RUNX1, RUNX2, S100A10, S100A12, S100A14, SACM1L, SAMD9L, SAP18, SASH1, SAT1, SATB1, SCARB2, SCP2, SCUBE2, SDHA, SEC14L2, SELENOT, SELL, SERPINB9, SERPINE2, SFMBT1, SFR1, SFRP1, SFRP5, SGCE, SH3BGRL, SHARPIN, SHMT1, SINHCAF, SIVA1, SKA2, SLC18A3, SLC22A4, SLC25A5, SLC27A5, SLC2A3, SLC30A6, SLC5A3, SLC6A8, SLCO2A1, SMAD1, SMARCA2, SMC2, SMOC2, SMOX, SMPD1, SMPDL3B, SMS, SMUG1, SMYD2, SNAPIN, SNCG, SND1, SNX33, SOCS3, SOCS5, SPART, SPDEF, SPHK1, SPHK2, SPIDR, SPINK1, SPRY2, SQLE, SRD5A1, SREBF1, SRSF9, SSB, SSR1, ST8SIA1, STAT4, STC2, STK10, STOM, SUMF1, SUN2, SUPT5H, SURF2, SYAP1, SYPL2, SYTL2, SYTL3, TACR2, TANK, TBCD, TBL1X, TCEA1, TCEAL4, TCF19, TCF4, TFAP2C, TFEC, TG, TGFBR2, TGM2, TGOLN2, THSD1, THSD7A, THTPA, TIAL1, TIMELESS, TIMM21, TIMP1, TIMP3, TIPE3, TIPIN, TJP3, TLE3, TLR2, TM7SF2, TMC6, TMEM187, TMEM37, TMEM38A, TMSB10, TMSB15A, TNFAIP3, TNFSF10, TOP2B, TPM4, TRABD, TRAK1, TRIAP1, TRIB1, TRIM16, TSC22D1, TTK, TTL, TUBA1A, TUBA1B, TUBB2A, TUBE1, TUBG1, TXNRD3, TYSND1, U2AF2, UBD, UBE2D2, UBE2S, UBQLN2, UCP2, UGCG, USP11, USP15, USP54, VAMP3, VCPKMT, VLDLR, VPS13D, VPS26B, VTI1B, WDR54, WLS, WNT6, WSB2, WWP1, WWTR1, XCL1, XRN1, YAP1, YBX1, ZBTB20, ZCCHC3, ZFP36L2, ZMAT3, ZMYND8, ZNF135, ZNF423, ZNF529, ZNF667, ZNF714, ZNF785, ZUP1

Column: 1476-4598-12-70-S6.xlsx-c2_all_v3_1_symbols_7ARACNE_FAe-Unnamed_151
Genes (686): AASDHPPT, ABCB1, ABHD6, ABRAXAS2, ABTB2, ACKR1, ACKR3, ACP2, ACSS3, ACTA1, ACTL6B, ACTN4, ACVR2B, ADAM28, ADGRG1, ADGRG6, ADNP2, ADORA2B, ADORA3, AHNAK, AK8, ALDH1B1, ALDH3B1, ALG8, AMOTL2, ANKRD10, ANKRD11, ANP32A, AP1M2, AP1S1, APEX1, ARAP2, ARAP3, ARFGAP1, ARHGAP25, ARHGAP45, ARHGAP8, ARHGEF7, ARL4A, ARMCX4, ARRB1, ARX, ASXL1, ATP1B3, ATP2C1, ATP5F1A, ATP5MF, ATP6V0D1, ATP6V1D, ATXN2, AZGP1, BAALC, BASP1, BCL2L12, BCL9L, BDKRB2, BDNF, BECN1, BEX2, BKGD, BLMH, BOC, BRCA2, BTBD3, BTG2, BTN2A1, BUB1B, C14orf132, C1QTNF4, C3AR1, C3orf52, C6, CA4, CACNA1E, CALM2, CAMK1, CAMTA2, CAP1, CASS4, CAV2, CCBE1, CCDC106, CCL17, CCL7, CCNE1, CCNI, CCNT1, CCT2, CCT6A, CD209, CD300A, CD44, CD59, CD86, CDC42BPA, CDC42EP3, CDC7, CDK17, CDK2AP1, CDK2AP2, CDKN1C, CELA1, CELSR1, CEMIP, CENPE, CENPV, CEP152, CEP162, CGGBP1, CHD1, CHN1, CIMAP1C, CITED2, CKB, CKS2, CLDN14, CLDND1, CLEC11A, CLINT1, CLK3, CLK4, CLPX, CNTNAP1, COL1A2, COMT, COPS5, COPS9, COQ9, COX7A1, COXFA4L3, CPEB3, CPQ, CRCT1, CREG1, CRIPTO, CRK, CRY1, CSF3R, CSRNP1, CSRP2, CTSS, CX3CL1, CX3CR1, CXCL16, CXCR5, CYB5A, CYB5R2, CYB5R3, CYFIP1, CYP1A1, CYP2R1, CYP3A7, CYP51A1, DAPK1, DCN, DCX, DDIT4, DDX1, DEF6, DEFB1, DEGS1, DENND5B, DGKQ, DHX40, DMRT1, DNAI3, DOCK10, DPP4, DPP8, DRC3, DRG2, DSE, DTL, DUSP4, DUT, DVL1, DYDC1, E2F6, EBF3, ECHDC3, EFCAB6, EFNA3, EFTUD2, EGF, EIF1AX, EIF3A, EIF4G1, ELF4, EMB, EMC1, EMP2, ENO3, ENPP3, ENTPD1, EPHA7, EPHX1, EPOR, EPPK1, EPS8, ERCC8, ESR1, ETS2, EXO1, EXOC3L2, EXOSC10, FABP3, FABP4, FADS1, FANCI, FASTKD3, FBLIM1, FBLN1, FBXL14, FCRLA, FDX1, FEN1, FERMT2, FGB, FGF13, FGFR1OP2, FH, FHDC1, FHIP2B, FKBP7, FMN2, FMO2, FNDC3A, FNTA, FOS, FOSB, FOXO3, FSCN1, FUCA1, FURIN, FZD1, GADD45A, GALE, GALK1, GALNT12, GATA2, GBP1, GCHFR, GEMIN6, GET1, GID8, GJA1, GLB1L2, GLUL, GNAS, GORASP2, GPER1, GRB10, GRHPR, GRM2, GRN, GTF3C4, GUCD1, H2AC14, H3-3B, HAL, HAUS4, HAUS8, HBEGF, HDAC2, HDDC2, HDHD5, HEATR1, HIP1R, HIPK2, HJURP, HK2, HLA-DRB1, HMOX1, HOXB2, HOXD8, HPGDS, HR, HS6ST3, HSD11B1, HSP90B1, HSPA4, HSPD1, HTR2B, HTR4, HTR5A, ID3, ID4, IER3, IGBP1, IGFBP3, IGSF21, IKBKG, IKZF1, IL33, IL33R, IL4R, IL5RA, IL6, IQGAP2, IQGAP3, IRF2, IRF6, ITM2A, ITPKB, ITPR3, IVD, JMJD7-PLA2G4B, JUN, KALRN, KAT6A, KBTBD3, KCNA1, KCNAB3, KCNJ14, KCTD15, KCTD21, KIF16B, KIF1C, KIF4B, KLF2, KLF3, KLF6, KNTC1, KPNB1, KREMEN2, KRT27, KRT6B, LARP4, LBH, LEPR, LIME1, LMNB1, LMOD2, LPIN1, LPL, LRP8, LRRC71, LRTM2, LY6K, LY9, LYN, MAF, MAP2K6, MBOAT7, MBP, MCC, MCM5, MCM7, MCM8, MCUB, MED28, MED30, MED4, MEIOB, MEIS2, MFAP3, MGAT2, MICAL3, MICU2, MID2, MIS18A, MLLT10, MLPH, MLST8, MMP2, MNT, MORF4L2, MPEG1, MPZL3, MRPL13, MRPL3, MRPS2, MSMB, MT2A, MTAP, MTMR6, MUC1, MVK, MYC, MZB1, NAA15, NAP1L3, NARF, NARS1, NASP, NAT14, NAXE, NCAM1, NDEL1, NDFIP1, NDRG2, NDRG4, NDST2, NDUFB11, NDUFB5, NDUFB6, NDUFV2, NEIL1, NEIL2, NES, NFE2, NFIX, NFKB1, NGRN, NLK, NLRC5, NNMT, NOCT, NOL6, NOP2, NPL, NPSR1, NR3C1, NR4A1, NTAQ1, NUBP1, NUTF2, OBSL1, OGN, OLIG2, OR1Q1, OR6N1, OR6Y1, OR8B4, ORAI2, OSMR, PAQR4, PARP1, PARP4, PCDH7, PCNT, PCOLCE2, PCTP, PDE4B, PDK1, PDK3, PDK4, PDLIM7, PDXDC1, PER1, PHKA2, PI4K2A, PICALM, PIK3CG, PIM3, PIP5K1B, PIPOX, PLAT, PLD6, PLEKHG2, PLEKHO1, PLIN4, PLK1, PLPPR5, PLXNA1, PMAIP1, PODXL, POLR3K, PON1, POPDC2, POT1, PPA2, PPARG, PPCS, PPIG, PPP1CA, PPP1CC, PPP1R16A, PPP1R17, PPP2R5D, PRDM2, PRDX1, PRIM1, PRKACA, PRKACB, PRKCB, PRPF4, PRR5L, PRSS23, PSMD13, PSMD6, PSMG4, PSPH, PTGER2, PTGFR, PTGR1, PTH1R, PTHLH, PTN, PTPRC, PVR, PYGM, RAB11FIP2, RAB27A, RAB3IP, RABGGTA, RAD51, RAD51AP1, RAF1, RAP1GAP2, RAP2C, RARA, RARS1, RASD1, RASGRP3, RASSF7, RB1CC1, RBM10, RBM12, RCBTB1, RDX, RGS2, RGS4, RHOA, RHOF, RHOV, RIGI, RIMOC1, RNF123, RNF138, RNF7, RPL10A, RPL18A, RPL22, RPL26, RPL27, RPL38, RPL3L, RPLP1, RRAD, RRM1, RSPH9, RUFY3, S100A3, S100B, SACK1D, SAMD4A, SAT1, SCARA3, SDC1, SELE, SEMA5A, SEPTIN4, SEPTIN6, SERP1, SERPINA1, SERPINH1, SERTAD2, SET, SFN, SFRP4, SH3BGRL, SHMT2, SHROOM2, SKP2, SLC1A2, SLC22A2, SLC22A23, SLC22A3, SLC26A2, SLC27A6, SLC2A3, SLC2A5, SLC35F3, SLC43A1, SLC44A1, SLC67A1, SLC9A6, SLPI, SMARCA2, SMC3, SMIM8, SMTN, SOAT1, SOD2, SPPL2B, SPRED2, SRGAP2, SRI, SRPX, SSR2, ST3GAL2, ST3GAL6, ST6GAL1, STAG2, STRN, STS, STT3A, STX18, SULF2, SYNCRIP, SYT1, TAC3, TAF1, TAF9B, TAPBPL, TBCA, TCF4, TCFL5, TEAD4, TERT, TF, TFAM, TGM2, THBS2, TIMM8B, TIMP1, TIMP2, TLR3, TLR8, TLX3, TM2D2, TM9SF4, TMEM109, TMEM144, TMEM154, TMEM156, TMEM158, TMEM176B, TMEM51, TMPRSS4, TMSB15B, TMT1A, TNFAIP2, TNFAIP6, TNFRSF21, TOP2A, TOR1AIP2, TOR1B, TRA2A, TRADD, TRAPPC6A, TRIM22, TRIP6, TRMU, TRPC7, TSKU, TSLP, TSPY2, TSPYL5, TTC33, TUBA4A, TUBB2B, TUFT1, UBA1, UBA52, UBE2K, UBE2L6, UBL3, UBN2, UBTD2, UCK2, UGCG, UPF3B, USP1, USPL1, UTP4, UTS2R, VEGFA, VEGFC, VEGFD, VRK2, VWA5B2, WASF3, WDR47, WNT5B, XIRP2, XPC, XPO5, YKT6, ZBTB20, ZC3H7A, ZCCHC14, ZCCHC24, ZFAND6, ZFP36L1, ZMAT3, ZNF202, ZNF280C, ZNF431, ZNF503, ZNF571, ZNF641, ZNF750, ZSCAN22, ZZZ3

Column: 1476-4598-12-70-S6.xlsx-c2_all_v3_1_symbols_7ARACNE_FAe-Unnamed_152
Genes (681): A2M, ABCC4, ABCF1, ABHD17C, ABHD3, ACAD8, ACSL1, ADAM18, AFF4, AK5, AKAP1, AKAP10, AKAP11, ALB, ALG9, AMOT, ANAPC5, ANXA4, AP1S2, APAF1, APCS, APOBEC2, AQP2, AQP9, AR, ARF1, ARF3, ARF5, ARF6, ARHGAP5, ARHGAP6, ARPC5L, ASB1, ASCL2, ATF1, ATF3, ATOH1, ATP1B1, ATP2B1, ATP2B4, ATPAF1, ATXN3, AUH, AVL9, B3GALNT2, BAALC, BACH1, BAIAP2L1, BASP1, BBOX1, BCL2, BCL6, BET1, BHMT, BIK, BLVRA, BMPER, BPGM, BPTF, BST1, BTF3, BTG1, BTN3A2, BUB1, BUB1B, C1QA, C20orf96, C5, CA14, CALR, CAMK1, CAMKK2, CAPN3, CAST, CAV2, CCDC106, CCDC93, CCL2, CCL20, CCN2, CCNB1IP1, CCND1, CCNL1, CCPG1, CCR7, CD2BP2, CD300LF, CD55, CD79A, CD80, CD9, CDC50B, CDC5L, CDCA7, CDH4, CDK4, CDKN1A, CDKN3, CDO1, CDT1, CDV3, CELSR1, CENPF, CENPN, CENPU, CEP290, CEP43, CEP44, CEP72, CEP89, CERS4, CHCHD2, CHRM4, CLDN12, CLEC2L, CLEC4G, CLVS2, CNOT3, COL18A1, COL1A2, COL24A1, COL4A4, COL9A1, COPS3, CORIN, COX6B2, COX7A1, CPA3, CPA5, CRK, CSF2RB, CSMD3, CTPS1, CTSB, CTSK, CTSS, CX3CR1, CXCL10, CXCL12, CXCR4, CYCS, CYP26B1, CYP2C9, CYP3A4, DAAM1, DCBLD2, DCTD, DCUN1D3, DDX11, DDX19A, DDX27, DDX39B, DDX3Y, DEFB4A, DENND1B, DHCR24, DHFR, DHRS2, DHX9, DIDO1, DIXDC1, DLEC1, DMD, DMP1, DNASE1L2, DNMT1, DNMT3A, DPY30, DRD2, DSC2, DSC3, DUSP5, DUT, DVL3, E2F7, EARS2, ECT2, EDN1, EED, EEF1E1, EEFSEC, EFR3A, EGR1, EIF4E2, EIF5B, EIF6, ENO3, EPB41L2, EPHA5, EPHB4, EPHX2, EPM2AIP1, ERAP1, ERBB3, ERBB4, ETFA, ETFDH, EVI2A, EVI2B, EZH2, FABP5, FADS1, FAF2, FAM13A, FAM199X, FASN, FBLIM1, FBRSL1, FBXW11, FCGR1A, FCN1, FER, FERMT1, FGD2, FGF3, FGF9, FKBP9, FLII, FLNB, FLVCR1, FLYWCH2, FNDC4, FOXD2, FRZB, FSAF1, FST, FSTL1, FTSJ1, G6PC3, G6PD, GABRB3, GAD1, GADD45B, GALNT10, GAS7, GDF15, GDF7, GFAP, GIMAP6, GLRX2, GMIP, GMPR, GNAT2, GNB4, GOSR2, GPAM, GPR183, GPRC5A, GPX3, GRB2, GRHL1, GRIN3A, GRM3, GRP, GSK3B, GULP1, H2AC6, H2AZ2, H3C10, H3C7, HAS3, HAX1, HBB, HBE1, HIBADH, HIF1A, HIGD1A, HINT1, HMG20B, HMGA1, HNRNPA1, HOXB13, HOXB2, HOXB9, HOXC4, HRAS, HRC, HSF2, HSP90B1, HSPA13, HSPA6, HSPB1, HSPB7, HTR4, HTR6, HTRA1, IBTK, ICA1, IDI1, IER3, IER3IP1, IFI44L, IFITM3, IGFBP1, IGFBP4, IGFBP6, IGL, IGSF23, IL13RA1, IL1RN, IL22RA1, IMMT, IMPACT, INPP1, INPP4B, IQCE, IRF1, IRF5, ITGA6, KANSL3, KARS1, KCNAB2, KCNJ15, KCNQ5, KDM2A, KDM3A, KIAA1143, KIAA1191, KIF15, KIF23, KLF3, KLHL5, KLHL8, KLK10, KLRC1, KMO, KRT13, KRTAP5-8, LAMP1, LARP4, LCN2, LDAH, LDOC1, LETM1, LFNG, LGALS2, LGALS9, LHB, LIG1, LIMK2, LIX1L, LPIN2, LRBA, LRRC42, LRRC49, LTBP4, LUC7L, LUM, LYN, LYPLA1, MAD2L1, MAFB, MAGEA11, MAMDC2, MAN1C1, MAP4K3, MAP7, MAPK11, MAPK14, MBD4, MBL2, MC1R, MCM4, MCM7, MCTS1, MDM4, MED14, MEF2A, MEGF9, MIEF1, MIS18A, MLH1, MLLT3, MMD, MMP15, MMP8, MND1, MNS1, MOGAT2, MPZL2, MRGBP, MRPL1, MS4A6A, MSI1, MTMR9, MYCBP, MYD88, MYLIP, MYLK, MYO1C, MYO5C, NAALADL1, NANOS1, NAPSA, NCAPG, NDFIP2, NDRG4, NDUFA8, NDUFB3, NDUFS4, NEBL, NEDD4, NEU1, NIPSNAP3A, NME7, NNMT, NPM1, NR2F1, NRCAM, NRG1, NRXN1, NT5DC2, NT5E, NUDT9, OAS1, OLIG2, OPN1SW, OR10J5, OR52E2, OR7D2, OR9G4, OSBPL1A, OSCP1, OSTC, OTUD4, OTUD5, P2RY2, PAK5, PALLD, PARD6G, PASK, PATJ, PBX1, PCBD2, PCBP2, PCDH7, PCDHB3, PCOLCE2, PDCL, PDGFRA, PDLIM1, PDLIM5, PFAS, PGD, PGK1, PIF1, PILRB, PIPOX, PITHD1, PITPNC1, PKDREJ, PLAC8, PLAU, PLCE1, PLCL1, PLCXD2, PLEKHA4, PLEKHA6, PLEKHG3, PLEKHH3, PLLP, PLOD2, PM20D2, PMAIP1, PML, PNN, PNPLA4, PNRC1, POLE, POP1, POR, POSTN, PPARGC1B, PPID, PPP2CB, PRICKLE2, PRIM1, PRKACG, PRKCG, PRKD2, PRMT2, PRTN3, PRX, PSCA, PSMB5, PSME1, PSPC1, PTGER4, PTPN9, PWP1, QSOX1, QTGAL, RAB11FIP5, RAC1, RAF1, RALA, RALB, RAP1A, RASGRP1, RASSF9, RB1, RBM14, REEP5, RFC2, RFC3, RGS5, RHOB, RHOBTB1, RIPK4, RNF103, RNF139, RNF149, RNF181, RNF40, RPL10L, RPL13, RPL27, RPL3, RPL36A, RPL4, RPN1, RPRM, RRAS, RUNX3, RYK, S100A8, S100PBP, SAA1, SAP30, SAR1A, SAXO6, SCD, SCUBE2, SDC1, SDC3, SDC4, SDCBP2, SECISBP2L, SEMA3A, SERPINB5, SERPINF1, SERPING1, SESN2, SESN3, SESTD1, SFN, SFXN2, SH3BP4, SH3GL1, SHARPIN, SHC1, SHISA5, SINHCAF, SKA1, SLC16A1, SLC18A1, SLC19A2, SLC25A11, SLC25A34, SLC25A36, SLC29A1, SLC35D2, SLC39A11, SLC39A6, SLC49A3, SLC5A5, SLPI, SMAD2, SMAD7, SMC3, SNAP25, SNX9, SOCS7, SPATA6, SPEG, SPMAP1, SPP1, SPRED2, SPTBN1, SRD5A3, SRGAP2, SRPX2, SRRT, SRSF11, SRSF2, SRSF8, SSBP2, SSR3, SST, ST8SIA6, STAMBPL1, STARD4, STMN1, SUB1, SUPT16H, SYN1, TACR1, TAF1, TAF4, TAGLN, TANK, TAP2, TBC1D2B, TBCD, TCF12, TCF4, TECR, TFPI, TFRC, TGM2, THBS3, TIA1, TICRR, TIGAR, TIMP1, TIPIN, TLE3, TM4SF18, TM7SF2, TMBIM4, TMEM106A, TMEM204, TMEM38B, TMOD1, TMPO, TNK2, TNNT1, TOP2A, TRAF3IP2, TSC22D4, TSPAN1, TSPAN13, TSPAN14, TSPO2, TSR3, TTC12, TUBA3C, TUBB6, TXN, TYMS, TYRO3, TYSND1, UBA7, UBE2B, UBE2D4, UBE2L6, UBE2O, UBQLN4, UGDH, ULK1, UNG, URI1, USP34, VAMP4, VEGFA, VGF, VIM, WDR11, WDR24, WDR82, WDR83OS, WIPI1, WSB1, XDH, YAF2, YIF1A, YJU2, ZC3H12A, ZC3H18, ZMIZ1, ZNF174, ZNF175, ZNF264, ZNF267, ZNF510, ZNF518B, ZNF589, ZNF672, ZNF736, ZNF738, ZNF85

Column: 1476-4598-12-70-S6.xlsx-c2_all_v3_1_symbols_7ARACNE_FAe-Unnamed_153
Genes (688): ABCB1, ABCF1, ABCG2, ABTB3, ACADL, ACAN, ACP5, ACSL3, ACSM3, ACTR2, ACVR2A, ADAMTS12, ADAMTS4, ADCY1, ADGRA2, AGO2, AGPAT5, AGR2, AKAP12, AKR1B10, AKT1, ALDH1A1, ALDH5A1, ALDOC, ANAPC7, ANGEL1, ANGEL2, ANKRD1, ANKRD13A, ANP32A, ANP32E, ANXA1, ANXA2, AP1S2, AP5Z1, APPL2, ARAP2, AREG, AREL1, ARHGAP35, ARHGDIA, ARHGEF4, ARHGEF40, ARIH1, ARL6IP1, ARPC2, ARPP19, ARSJ, AS3MT, ASB7, ASIC2, ASPH, ATAD2B, ATL3, ATP4B, ATP5MJ, ATRNL1, AURKA, AVPI1, B4GALT4, BDKRB2, BIN1, BIRC3, BMPR2, BRAF, BSDC1, BSG, BTBD10, BUB1, BUB1B, C1QA, C4A, CA3, CACHD1, CACNA2D1, CADPS2, CALM2, CALU, CARD10, CASP1, CBARP, CBLL1, CBS, CCDC184, CCDC47, CCL5, CCNB2, CCRL2, CD2, CD200R1, CD274, CD36, CD44, CDC34, CDC42BPA, CDC42EP1, CDC6, CDC7, CDK1, CDK5R1, CDKN1A, CDKN1B, CDKN2B, CDKN3, CELSR2, CENPE, CERS2, CERT1, CETN2, CFAP20, CFB, CFD, CFI, CFL2, CHAF1A, CHI3L2, CHIC2, CHORDC1, CHRM3, CHST2, CHST5, CIAO1, CIMIP1, CISD1, CIZ1, CKS1B, CLDN10, CLDN4, CLEC14A, CLIP3, CLPB, CLU, CNTN6, COL12A1, COL6A1, COL6A2, COX20, COX4I2, COX6A1, CPM, CPSF4, CR2, CRABP2, CRAMP1, CRBN, CRKL, CRMP1, CRYBA4, CSF2RB, CSNK2A1, CSRNP2, CTPS1, CTSD, CTSH, CUL2, CXCL11, CXCL5, CXCR3, CXCR4, CYFIP1, CYP3A4, CYP46A1, DAP3, DCPH1, DCUN1D1, DDAH2, DDIT3, DDR1, DELE1, DGCR2, DGKA, DHX9, DNAJB9, DNAJC8, DOCK1, DSG2, DUSP5, DYM, DYNLT2B, DYNLT3, DYRK2, EDNRA, EEF1A2, EFCAB6, EFHD1, EFTUD2, EGR1, EIF4EBP2, EIF4G2, ELOVL2, EML4, ENO2, EPB41L4B, ERCC2, ERCC6L, ERLIN2, ETHE1, EVA1B, EVA1C, EXOSC2, EXOSC4, EXT1, EZH2, F13A1, F13B, F2R, F8A1, FAF1, FAM107B, FAN1, FARSA, FAT2, FDPS, FERMT3, FGF1, FGFR1, FGFR2, FIGNL1, FKBP15, FKBP9, FLNA, FLRT2, FOXC2, FOXO1, FOXO3, FXN, FYN, FZD8, FZD9, GABRA2, GABRB1, GABRP, GADD45B, GALC, GARIN5A, GCA, GCC2, GDF15, GDNF, GEMIN5, GFER, GFOD1, GHITM, GK, GLB1L2, GLS, GM2A, GMFG, GNAI2, GNB4, GOLM1, GPAA1, GPC3, GPR171, GPR87, GPRASP3, GPRC5A, GRIA2, GRIN2C, GRM4, GRWD1, GTPBP10, GULP1, H2AC16, H2AC4, H2AX, HABP2, HAMP, HAO2, HBB, HBD, HDAC9, HELLS, HELZ, HERC1, HERC4, HES1, HIP1, HLA-DQA1, HMGCS1, HNRNPA1, HNRNPC, HOPX, HOXA5, HOXC8, HPD, HPGD, HPRT1, HRAS, HRH1, HSD17B7, HSDL2, HSPB1, HSPD1, HSPE1, HTR7, IDE, IDH3B, IFIT1, IFIT3, IFNGR1, IGSF1, IKZF2, IL24, IL4R, IL5RA, ILF2, IMPA2, INPP5J, IPO4, IPO8, IQSEC3, IRF9, IRX5, ITGA6, ITGB2, JAG2, JAKMIP1, JUN, KANK2, KCNH2, KCNJ10, KCNJ16, KCNJ3, KCNJ8, KDM5D, KHNYN, KLF10, KLF5, KLF8, KLHL9, KMO, KRR1, LAMB2, LAMC1, LATS2, LDLR, LHCGR, LHFPL1, LIFR, LMNA, LMO3, LMO4, LMTK1, LOX, LPGAT1, LPIN1, LRRC1, LYN, LZTFL1, MAF1, MAGOH, MAP3K8, MAP7, MAPK10, MARCKSL1, MAST4, MCAM, MDM2, MDM4, MED15, MED21, MEF2C, MFGE8, MGP, MKNK1, MMP2, MPC2, MRFAP1L1, MSN, MT1F, MT1G, MTHFD1, NAGS, NBN, NCAPG, NCBP2, NCEH1, NDUFA1, NDUFA8, NDUFB7, NEDD9, NEK7, NFIL3, NFKB2, NFYB, NHSL1, NIP7, NME3, NOCT, NOG, NOL9, NOP56, NPEPPS, NPFFR1, NRN1, NSD2, NT5C1B, NTAQ1, NTRK1, NUDT11, NUP133, NUP43, NXPH1, OAZ2, OCIAD1, OGDH, OGDHL, OGG1, OGN, OGT, OPRM1, OR10A4, OR52J3, ORM1, ORMDL1, OTP, OTULINL, OXER1, P2RY12, P4HB, PAQR6, PARD6A, PATJ, PCDH9, PCF11, PCP4, PDE4A, PDS5A, PDSS2, PECR, PELI3, PEMT, PEX3, PGM2L1, PGP, PHF13, PIK3CA, PILRB, PIN1, PIP4P2, PKIA, PKP1, PLA2G6, PLAG1, PLCB4, PLCD1, PLCH1, PLEKHH1, PLIN5, PLVAP, PM20D1, PMP22, PNMA1, POLE, POLR2B, POLR3E, POPDC2, POU2AF2, POU4F1, PPA1, PPIF, PPP1R15A, PPP2R3C, PPP2R5C, PPP3CC, PRCC, PRCP, PRDX1, PRKAB2, PRKCA, PRKCD, PRKCH, PRKCSH, PRMT5, PRSS1, PSMC3IP, PSME2, PTAR1, PTBP3, PTK2, PTPN3, PTPRD, PTPRF, PTS, PUDP, PUF60, PUS10, QTGAL, RAB27B, RAB2A, RAD51C, RALB, RALGPS1, RARRES1, RBBP6, RBM12, RBM12B, RBM38, RBX1, RER1, RFC2, RFFL, RGS12, RGS16, RHOB, RHOC, RIBC1, RIPK4, RLF, RMND5B, RPL14, RPL30, RPL5, RPRM, RPS15, RPS6KA6, RSL24D1, RUBCN, RXRB, S100A6, SAP18, SCHIP1, SCUBE2, SDHAF3, SEC13, SEC22B, SEH1L, SELENOP, SELENOT, SERBP1, SERP1, SERPINE2, SERPINF1, SERPINH1, SESN2, SF3A1, SFRP1, SGCD, SH3BGRL, SH3KBP1, SIRPA, SIVA1, SLA, SLC11A2, SLC16A1, SLC16A4, SLC23A2, SLC24A1, SLC25A24, SLC25A36, SLC36A1, SLC39A3, SLC6A1, SLC9A1, SLCO5A1, SMARCA4, SMCO4, SMS, SNRPD1, SNRPN, SNX10, SOAT1, SOCS6, SOS1, SP110, SPINK2, SPINK5, SPINT1, SPON1, SPP1, SPTLC2, SREBF2, SRGN, SRI, SRPK2, SSBP2, SSR1, SSR4, ST13, STAM2, STARD6, STAT3, STEAP2, STK3, STXBP2, STXBP6, SUB1, SUCLA2, SYT14, SYT15, TACR3, TAF4B, TAOK1, TAP1, TASOR2, TAX1BP3, TBC1D4, TBCE, TBL1X, TBL1XR1, TCF4, TCFL5, TDG, TDRD7, TEP1, TFEC, TGFBI, TGFBR3, TIA1, TIMM10, TIMM9, TIMP2, TKTL1, TMEFF2, TMEM106C, TMEM222, TMEM248, TMEM72, TNC, TNFRSF11A, TNFRSF11B, TOMM22, TPD52L1, TPRG1L, TRA2B, TRHR, TRIM16, TRIO, TRO, TRPM1, TRPV3, TSPAN3, TSPAN7, TUBB4A, TUSC3, UBASH3B, UBC, UBE2A, UBE2J1, UBE2K, UBE2S, UNC13D, UNC5CL, UNG, UPF1, URI1, UROS, USP10, USP14, USP21, VASH2, VCAM1, VCPKMT, VEGFC, VEGFD, VGLL3, VMA12, VPS36, VPS50, VWA1, WDR46, WNT1, WRAP73, WWP1, XPO1, XRCC2, XRCC5, YIPF6, YWHAZ, ZBTB45, ZBTB5, ZC3H4, ZCCHC10, ZDHHC14, ZFHX4, ZFP36L2, ZFPM1, ZMYND11, ZNF3, ZNF385D, ZNF391, ZNF493, ZNF546, ZNF593, ZNF618, ZNF638, ZYX
